Paper: PMC3706202
Source: Rummagene, which extracts columns of genes from supplementary tables. Genes are given as human symbols even where the study used another organism, and not in the table's order.

Column: v1.xml-Table_1-Gene_Mutated
Genes (8): BANF1, LBR, LEMD3, LMNA, LMNB1, LMNB2, SYNE1, SYNE2
